Gene lists read by software from the paper's tables and supplementary files (Rummagene). Names were converted to human gene symbols, whatever the organism studied; row order is not kept.

Genes (15): ACTA1, ACTN4, DHX30, FXR2, HERC2, HNRNPU, LONP1, MOV10, MSANTD2, NEURL4, PARP1, PLK1, SHCBP1, UPF1, VIM
Column: MCO2-6-e70082-s001.docx-8-Gene_Symbol

Paper: PMC11822462
